Gene lists read by software from the paper's tables and supplementary files (Rummagene). Names were converted to human gene symbols, whatever the organism studied; row order is not kept.

Genes (5): MUC16, MUC5AC, MUC5B, MUC1, MUC4
Column: v1.xml-Table_4_1-Mucin

Paper: PMC5593132
